Paper: PMC7778529
Gene lists read by software from the paper's tables and supplementary files (Rummagene). Names were converted to human gene symbols, whatever the organism studied; row order is not kept.

Column: jcav12p0885.nxml--mRNA
Caption: Clinical information and corresponding gene expression data from 9**3**  The information of five mRNAs involved in the signatureLDHAB3GNT3PKP2COL5A1HMMR
Genes (5): B3GNT3, LDHA, PKP2, COL5A1, HMMR
